Source: Rummagene, which extracts columns of genes from supplementary tables. Genes are given as human symbols even where the study used another organism, and not in the table's order.

Genes (55): ACACB ADNP ASXL1 ATP10A BIRC6 CHD8 CIC CLSTN3 CSMD1 DLG4 DMXL2 DST DYNC1H1 ELP4 FASN FOXP1 GNB1 GRIA1 GRM5 JMJD1C KAT6A KCNK9 KCNS3 KIRREL3 KMT5B LAMB1 LARP4B LZTR1 MCM3AP MED13L MEF2C MYT1 NALCN NR4A2 OPHN1 PAFAH1B3 POGZ PTPRT RERE RPS6KA2 RRP8 SATB2 SDK1 SLC9A3 SMC3 SMG9 SPG11 STARD9 STXBP1 THBS1 TNRC6B TOP1 TUB UPF2 WDFY3
Column: v1.xml-Table_1-Gene

Paper: PMC6546556
